Paper: PMC10932546
Source: Rummagene, which extracts columns of genes from supplementary tables. Genes are given as human symbols even where the study used another organism, and not in the table's order.

Column: elife-89532-fig2-data1.xlsx-Fig_2B_D-Age
Genes (8): EXOSC8 PRDX6 EXOSC1 EXOSC6 TMED3 CENPV MRPL28 TPPP3
